Paper: PMC3045980
Gene lists read by software from the paper's tables and supplementary files (Rummagene). Names were converted to human gene symbols, whatever the organism studied; row order is not kept.

Column: 1756-3305-4-19.nxml--Population
Caption: OT was bounded by a 95% confidence interval that did not include infinity (Table **3**)  Effective population size (Ne) and 95% confidence intervals (CI) for G. f. fuscipes populationsBNBUJNMKMSOKOT
Genes (5): BSG, OXT, ERMN, MTR, GRP
